Paper: PMC11103083
Source: Rummagene, which extracts columns of genes from supplementary tables. Genes are given as human symbols even where the study used another organism, and not in the table's order.

Column: mmc1.docx-3-
Genes (16): PSMD1 RPS13 RPS15 RPS16 RPS17 RPS18 RPS19 RPS20 RPS21 RPS23 RPS24 RPS25 RPS26 RPS27 RPS28 RPS5
